Paper: PMC8584889
Gene lists read by software from the paper's tables and supplementary files (Rummagene). Names were converted to human gene symbols, whatever the organism studied; row order is not kept.

Column: jcm-10-04801.nxml--Cytokine
Caption: as well as BDNF, VEGF, and fractalkine, colocalized with specific retinal cell populations (see **Table 2**)  Co-location of cytokines with specific cell typesIL-1βIL-6INF-γIL-17TNF-αIL-4IL-10BDNFVEGFFractalkine
Genes (6): BDNF IL10 IL17A IL4 IL6 VEGFA
